Gene lists read by software from the paper's tables and supplementary files (Rummagene). Names were converted to human gene symbols, whatever the organism studied; row order is not kept.

Genes (38): BUB1, CA1, CCNA2, CCNB1, CDC20, CDC25A, CDC45, CDC6, CDCA5, CDKN3, CDT1, CEACAM1, CKAP2L, DLGAP5, E2F8, FAT4, FOXM1, GTSE1, HBA1, HBA2, HBB, HBD, HJURP, KIF2C, MCM10, MELK, MKI67, MYOM2, NCAPG, NHLRC1, OSBP2, PKMYT1, RRM2, SLC4A1, SNCA, TOP2A, TPX2, UBE2C
Column: fphar-15-1436198.nxml-TABLE_2-Gene_symbol; Table3.docx-0-Gene_symbol

Paper: PMC11794839
